Paper: PMC9367375
Gene lists read by software from the paper's tables and supplementary files (Rummagene). Names were converted to human gene symbols, whatever the organism studied; row order is not kept.

Column: cells-11-02309.nxml--Administered_Activity_Dose_MBq
Caption: r = 0.3776, p < 0.05; CD20: Spearman r = 0.3790, p < 0.05, **Table 3**  The correlation analyses between the parameters of the immune system assessed on extracellular vesicles (EVs) either with the administered activity dose (MBq) or with the interval until death (month) were performed by determining the Spearman correlation significance and Spearman r. Expression levels of cluster of differentiation (CD) proteins on the surface of EVs isolated from cholangiocellular carcinoma patients (CCA) one day before (pre T) and two days (post T) selective internal radiotherapy radioembolization were used. A p value below 0.05 was considered statistically significant. Abbreviations: HLA, human leukocyte antigen; MHC, major histocompatibility complexEVsCD4post Tpre TCD19CD2CD41bCD45CD86CD31CD142CD24CD133
Genes (9): CD19, CD2, CD24, CD4, CD86, F3, PECAM1, PROM1, PTPRC
